Paper: PMC9325375
Gene lists read by software from the paper's tables and supplementary files (Rummagene). Names were converted to human gene symbols, whatever the organism studied; row order is not kept.

Column: CEA-52-747-s005.docx-0-Unnamed_0
Caption: and placebo group than in the other treatment groups (p < .001, see File **S5**)  File S5  Click here for additional data file
Genes (5): IL5, IL13, CCL17, IL10, IFNA1

Column: CEA-52-747-s006.docx-0-Unnamed_0
Caption: birch and grass allergen in vitro to measure cytokine and chemokine secretion (see Files **S6**)  File S6  Click here for additional data file
Genes (6): CCL17, IL5, IFNA1, IL10, CXCL10, IL13
